Source: Rummagene, which extracts columns of genes from supplementary tables. Genes are given as human symbols even where the study used another organism, and not in the table's order.

Genes (1492): HTR1D, RNF39, SSBP3, GARNL3, CKMT1B, MYT1L, PLIN5, MAP4K3, POLR2D, PNOC, ANKRD24, NSD1, CHSY3, NR1H4, WIZ, GRM2, PCDHA13, SGSM1, NSD3, FABP3, NAP1L3, KDM5A, ASS1, CRMP1, SYN1, BAIAP3, CHN1, CASTOR2, MRGBP, RGS11, CBX7, TET3, CAMK2A, FBXL16, GAD1, KISS1R, TSPYL4, FAM89B, PRKAR1B, CDKL1, IGF2R, DGKE, ADNP, NPNT, RCOR2, SFXN3, BHLHE22, UGGT2, TMEM169, KIFC2, CAMK2N2, EPHB6, SYT13, PRMT8, FAT2, RND3, RASSF7, SLC18A2, RSPH4A, MTUS2, SLC25A27, SHANK1, TH, TULP1, NAP1L2, ARMC2, INSM1, CAMTA1, SNRPN, CELF3, RGS4, CPNE7, PRKAR2B, NRSN2, HAUS3, HCN3, ACBD7, NPPC, RTL9, NT5DC3, TRPC3, DRD2, GDA, HCN1, ADGRL1, ATAD5, STK32C, PCSK1, CDC40, SATB2, KCNG1, CDKL4, TEX15, TM4SF5, SCG2, CHRNA3, EFHC2, LRRC3B, PGRMC1, SPIN1, MED10, XKR7, CNTNAP5, TAS1R1, GOLGA7B, ACHE, TUBB2B, SCRT1, HOMER2, SLC2A3, TIMELESS, TRHDE, NIPSNAP1, ARX, RETN, MSTN, RIMBP2, CACNA2D3, NPFFR1, GALNTL6, GALR1, MARK1, SLC6A17, FAM117B, LINGO2, CDH12, THY1, CHAT, ZFP57, KCNA4, SNX21, SYT3, SEZ6L2, ADGRG2, ZFP62, GPR21, SHANK2, NEFH, PHC2, MGAT5, ALLC, CDKL2, KIF17, INPP5J, FSIP1, NTNG2, LY6G6C, GRM7, RBFOX2, PRDM8, SYNGAP1, DNAJB6, CCDC6, DNM1, STMN3, DRD1, GRPR, WHRN, SDSL, DLX1, ZNF143, NASP, SSTR2, CPEB1, RAB6B, PIK3C2G, KCTD8, SLC17A8, NYX, COL19A1, CHAMP1, TUBB2A, SV2B, CABP7, SBSN, DAPK1, RAI2, GUCY1A2, RTN4R, ADARB1, MKI67, SENP7, ADRA2C, TCP11, SNTG2, TMEM132A, SERPINI1, EIF4ENIF1, PCGF2, PCP4, RIMS3, GRIN2B, RABIF, PRTN3, OXTR, DAXX, NPY2R, PCDHGC4, MLF1, CCDC148, CPLX1, PPFIA2, SPOCK1, NEUROD1, TLCD3B, DYNC1I1, CORT, PREPL, NPTXR, EHMT2, CCDC177, RIT2, NEDD4L, RALYL, ATG9B, PDZD2, UTP3, RAMAC, PRKRIP1, NXPH3, PELI3, ZNF423, PTPRN2, STX19, CEP170, DNAJC27, MPPED1, AMER3, CLCN1, GPR83, TUFT1, CD200, PLCXD3, SSH2, KCNS1, SULT4A1, RXFP1, ZNF483, PRKCE, COL23A1, STAC, HTR7, GLB1L2, DUSP14, SMARCAL1, CNKSR2, KSR1, PEG10, ISL1, ALOXE3, MST1R, CRABP2, DEPTOR, SCX, PROX1, SLC18A3, PCDHA1, PNMA1, CHRNA7, BAZ1B, CPNE5, GABRG2, DZANK1, BRD2, LHFPL1, AURKB, RSPO1, TMEM210, FANK1, ZNF521, JAKMIP1, CAAP1, TRPC6, CRHR2, KLC2, RCAN2, EBF2, DLG3, GNAZ, NTN5, LANCL2, MADD, SAP130, AMMECR1L, GRIN1, GJD2, ULK1, KCNH7, VSNL1, CYP46A1, SLC12A5, VAMP2, PHIP, BEX1, CACNA1I, EPHA6, PPP3CB, PLA2G4F, IDS, SENP3, LSM14B, BRSK2, PNMA2, TLK2, MAGEE1, LRIG3, BPIFA1, PRLHR, MIA, MCTP1, KLF8, WNT2, RGS8, DUT, TUBG2, IGFBPL1, FKBP11, SHISA6, CACNB4, PHC1, SLC32A1, TRAPPC6B, ZFP37, SGTB, CSRNP2, NANOS2, CHD8, CYP4X1, NOS1, PIP5KL1, BAIAP2L2, SLC37A1, ZCCHC18, PLPPR4, ENTPD3, AMY2A, TFR2, PLPPR3, KCNMB2, JPH4, PROKR2, POLA2, CXXC4, CHRM3, DNAJC6, TMPRSS2, TUSC3, RUSC1, KIT, THSD7A, SLC17A6, CSTF2T, MRAP2, MROH7, LRRN4CL, EPM2AIP1, AJAP1, FAM8A1, IGSF3, HAS3, ATN1, FAT3, H1-10, ARID4B, CADPS2, ZBTB8B, DSP, FLYWCH2, MUC6, ZNF575, PARP6, ZBTB18, CNIH2, MED14, POU4F1, DCAF1, CTCF, UNC5D, DLX6, BMP5, ZDBF2, FBXL19, NMRK2, CHD5, L3MBTL1, SLCO5A1, DIABLO, UBE2V2, ICA1L, RIPOR2, SDR39U1, ISOC1, GDAP1L1, FOXG1, GALR2, PBX3, ST8SIA3, NR2F2, SEPTIN3, DUSP8, SNAP91, CASP2, CLSTN1, IQSEC3, SCML4, EMSY, FIBCD1, ARMCX5, SLC6A7, DBNDD1, SRRM4, FBXO30, CRH, CIT, OLFM1, RNASEH2B, SEMA3A, CTIF, ADAMTS15, IPCEF1, KCNQ5, CADM3, CAMK4, CNTNAP3, AHI1, TOP2A, GIPR, OSCAR, SERTAD4, EPB41L4B, GLRA3, CLRN1, UNC119, VSTM2A, ABRACL, GDF5, TMEM59L, THSD7B, TSPAN11, NNAT, TAC3, MYL6B, ENOX1, RTN4RL2, CC2D1A, UBE2QL1, EEF1A2, UBFD1, NDUFAF6, RAB11FIP4, NHLH1, EOMES, RARB, PLXNA2, MESP2, DGKG, TCERG1L, ANKHD1, PITPNM2, GEMIN7, GDI1, RSPO2, GPR26, UPK3A, ZSCAN21, PDE4A, MEX3A, PPM1D, LHX6, CAMK2B, GNRH1, CEP112, ZCCHC12, MET, LIN28B, CCDC73, TMEM158, FAM43B, NKX2-1, FAM131A, SLC38A1, PCDH17, FAM131C, NRN1, THBS2, ARL13B, SERPINC1, LHX5, AMIGO1, FKBP3, TRIM17, PPM1E, UBE2O, IGF1, CALB2, BCL7A, LRCH2, ECEL1, B4GALNT4, FOXO6, RASGRP2, FOXK2, MECP2, WSCD2, KLHDC8A, VAX1, SYNDIG1L, SH2D7, ACTL6B, KCNJ11, SCN5A, TEKT2, TRIM66, CALCB, PDZD4, ARFRP1, PRPH, PCBP3, ACKR1, ISLR2, CBX4, CACNB2, TENM4, ZDHHC22, EPC2, NBEA, SLC35D3, PAQR9, COCH, KCNJ5, AARS2, FKBP1B, GPR52, RAB26, RBM15B, MCUB, CNTNAP4, EBF3, KCNB2, DIRAS1, INSRR, FAM120B, MGST3, ZNF292, MAP3K4, EMC9, HELLS, ATP6V0A1, PKIB, C1QTNF1, ALKAL2, USP29, CADPS, TTC22, GNG2, ZFPM2, SLC38A4, PLCH2, FAM163B, CCDC152, GPR6, LGALS7, KDM5B, EP400, KIF5C, MOAP1, CTXN2, MINPP1, SS18L1, SLC10A4, SHTN1, OCIAD2, SNX10, TUBB3, RGS17, APBA1, SYT5, GPC1, DCX, TRIM46, SYT10, MAML3, EPHA7, XXYLT1, GLIS1, SCUBE3, GPR135, BOD1, RGMB, KCNS2, SUSD2, MAPK8, ZWINT, GXYLT2, SH3RF3, RAB3B, TCF4, B3GNT4, SLC66A3, FRMPD4, CD274, SPTBN4, ADPRHL1, PSD, PEG3, DNER, CACNG3, NGFR, FNBP4, HTR2C, SVOP, NT5DC2, KLHL33, CEP170B, PITPNM3, PTCHD1, PPIF, NSF, SPINT2, TRIM67, CSNK1E, ARID2, NUMBL, FBXL2, KCNG3, CHD3, CHRM4, SLFN13, CGGBP1, IRX2, KLHL14, ST7, HIRIP3, KIF4A, GTF2E1, DMTN, ARFGEF3, B3GALT2, PAK3, PLG, MPPED2, SARM1, MAP3K12, ADCY1, DCAF7, DOC2A, SPEN, CHRNB2, RSPO3, KLHL12, RGS7BP, HEXIM2, PCDHAC2, POLA1, ZNF644, ABTB3, TP53I11, SP8, BARHL2, CCSAP, DNAJC9, UNC5A, COL6A2, VIP, FGF13, CDH4, ARID1B, ZC2HC1A, SNX16, CILP, KCNK9, GRAMD1B, TRPC4, NMBR, ERC2, SYNE2, MAST1, SNCB, UTP23, SP9, HYLS1, SYNGR3, TRANK1, TWSG1, OLFM3, EXOSC4, CCDC85C, NCS1, TTL, FRMPD3, RAB3D, CLSTN3, GAD2, ASGR1, PIP4K2B, ELF2, BLCAP, ELAVL4, CPEB3, CASD1, RAB9B, ZNF704, ST8SIA5, PGF, CHODL, SLIT3, CGN, GDAP1, FOXO3, CNST, ARHGDIG, SMG8, CBLN1, ARHGAP15, MAP7D2, SBK1, TMPPE, ZNF804A, CRABP1, DUSP4, NUP35, TBR1, FLRT3, SLC5A7, ZBTB16, BRD1, RFX1, SH3GL2, LHX9, MEX3D, NDRG4, CDH9, DCP1A, EHMT1, CEP120, GNAQ, TDRD3, MMP11, BICDL1, CABYR, CDH18, TCF20, PGM2L1, CCDC184, USP9X, PCSK5, GPR27, FGF9, GPR151, VASH2, CMSS1, CALN1, DACH1, TMEM130, CCDC116, PRPS1, KCNC1, NSG2, ZIC2, WDR47, CHAF1B, LEFTY2, SCMH1, RFX3, PLEK2, RYR2, TSC22D2, GCGR, NDN, GSE1, OPRD1, NHLH2, GABRG3, CBX2, SYN2, SAMD10, GREM2, COX7A1, GAP43, CPNE6, ZIC1, TASP1, ITPKA, TLE5, ZNF280D, STX1B, CNTN5, PAPPA2, TACR1, RUNX1T1, RUFY3, TACC3, CBLN2, HCN4, FRAT1, MME, DPH7, UPP2, PRRT2, PAK6, CXCL12, DACT1, KDM4B, ZNF148, TTC34, HS3ST6, YDJC, ZMYM2, BLTP1, INSM2, APC2, ATP6V1G2, CCBE1, GLE1, ZMYM3, GPR101, AFAP1, TDRD6, NEUROD2, IQCB1, NPTX1, CARMIL3, AFF3, NXNL2, GRID2IP, RBM4B, TP73, DCK, EPHA8, AVP, TRIM33, TEX30, ATL1, SEZ6, TMEM200A, AKAP8L, MAD2L1, OPN3, RASSF6, UCHL1, RNF214, RAMP3, CACNG2, PHC3, CCNT1, ELMOD1, YPEL4, PRKACB, CIRBP, USP28, INPP5F, RELL2, B3GALT1, ZNRD2, MLLT11, SSBP2, NPAS4, SYT6, GRIA1, FIBIN, YBX2, MAP9, XKR4, ADARB2, SIDT1, ITGBL1, SETD2, CDK2AP1, AKR1B10, NREP, MAPK8IP2, CLK4, CNTN3, UBE2C, RIMS4, SYT7, ROBO2, GPR88, MKRN3, NFIX, SDK2, DBN1, URB1, FXYD7, SIX3, SLC25A22, CX3CL1, ARHGAP44, KLF12, NOVA2, PRKCG, DPYSL3, FNDC3B, CALY, YWHAG, FAM171A2, SOX4, PIDD1, MAB21L3, PPP1R1B, YPEL1, CEND1, UNC13A, GABRA1, OPRK1, GPR12, PCDHA7, MTFP1, NTS, SEPTIN6, LAMA3, FBXO41, BCL11B, PCDHA3, ANKRD55, UPF2, GRM1, SYT4, ATP2B2, TERF2, VKORC1L1, ABLIM3, SPATA2L, GRIN2D, HRH3, CEACAM16, HPCA, PIWIL2, PRR36, PTH2R, KCNH1, LHX1, PGR, PFDN1, SLC35F4, DAB2IP, TRRAP, RNFT2, ATP1A3, SLC24A3, RHOV, ZNF804B, RBFOX1, EFNA5, ZFR2, ACSL4, SYT1, CA10, ZMAT4, PPP1R3F, PRRC2B, NELL1, DMXL2, SAMD14, SYTL1, CASP3, HTR1B, OSBPL5, GADL1, KAT5, POGZ, CDKN1B, ANKRD35, DIRAS2, GLRA2, LUC7L, STX1A, PHF14, SNCA, CACNA1B, PALM2AKAP2, MARCHF9, TMEM63C, CDHR1, CARMIL2, GDPD1, TUBA8, NRG3, INA, VOPP1, ZNF362, COL25A1, LHX8, SCN9A, ADAMTS14, YRDC, PCDHA4, TMEM198, DLX2, SYT17, GNG3, RPS19BP1, RADIL, CLVS2, ZNF609, TTC9B, MCTP2, ING1, ABCC8, FCHSD1, MORC2, SIPA1L3, SYP, L1CAM, MYH8, MBLAC2, GPR139, KHDC4, SEMA4G, MAPK9, VWC2L, MTSS1, GPR22, CCDC120, TCEAL7, MSL1, CERS6, PLCXD2, IRS1, CNIH3, SLC22A15, COL24A1, TRPV1, NOL4, KCTD16, CNFN, CHD7, NECAB1, STMN2, NT5C1A, ZFP92, USP22, RASGEF1A, GLCE, CDK5R2, ALKBH8, CCNF, RALGPS2, PENK, NCK2, MEI4, LPCAT4, ANO5, EML5, CCK, DLX5, CLSTN2, TMEM35A, RNF114, GPR149, CDK13, ZNF667, C1QTNF12, KAZALD1, SIPA1L1, CNTNAP1, LRFN5, CHAC1, BAZ2B, PANX2, RTN1, NFIB, NANOS1, HFM1, PQBP1, HSPA12A, C2CD2L, HDGFL3, LSM11, NAPB, SLC6A15, TRNP1, SCN4B, DSG1, PLEKHA5, KCNH4, SYNPR, RHBDL1, TMEM114, ZPBP, CHRM5, PCDHA5, CHGB, LHFPL5, EPHA10, SPC25, PDE4DIP, CELF5, RAI1, SLC7A14, BEND6, POMGNT2, DISP2, USP11, LYRM7, KCNJ3, ASB3, WDR74, ARK2C, CIDEA, SST, KDM2B, GARIN5A, NEGR1, GPR173, BAG4, TIAM2, GALNT9, SPHKAP, ISLR, PLEKHA7, IGF2BP2, CIB2, SLC9B2, KCNQ2, GCA, GPRIN1, CIP2A, BRD7, PDP1, PRUNE2, CYP2S1, CRHBP, ATF2, NEUROD6, NXPH4, CDH7, RPP25, NTSR1, EMX2, CCN3, HDX, RNF152, PIAS4, PACSIN1, MAPT, RAC3, GHSR, INSYN2A, IGSF9, PHF24, CNTNAP2, HECW1, SUGP2, LPGAT1, VWCE, NDUFA1, ANKRD45, PIAS2, TFAP2D, KMT2A, ANKRD34A, NOSIP, MAB21L1, SMS, FAM78B, AUTS2, B4GALT6, ZNF668, AP1AR, ZNF536, MAP3K15, KLHL29, ASIC5, ANKRD42, SMPD3, NEB, CAMKV, PDCD1LG2, TNRC6C, BEGAIN, FUT7, GABRA5, ANKRD34B, MAP1B, KIF22, KRT73, RASGEF1C, SYT2, PNCK, SV2C, ARMCX1, ERI1, PRR12, EFNA3, CACNA2D2, LHFPL4, UFSP1, RHOF, TRPC7, PSME4, STK32B, BRD8, CPLX2, MMP24, LONRF2, IL1RAPL2, CGREF1, CYGB, VGF, SOBP, CPNE9, INHA, CALB1, MARCHF4, KLHL34, CNR1, HS6ST3, SCAI, ZNF821, TIPE3, SMPD4, HTR1F, ZNF711, SGIP1, HOOK1, PBX1, MYO9A, CELF4, NCAPG, GLOD5, NPY1R, DRD5, ANGPT1, RIPK4, TMEM150C, NNMT, MAGEL2, SRGAP3, PAK5, KIF21B, TRO, C1QTNF4, KCNIP2, HS3ST5, DLGAP2, SHISAL2B, ZIC4, ABCA5, TBC1D7, VEZF1, SCN3B, ELAVL2, SIRT6, EIF2AK3, ENO2, INCENP, KIF11, DKKL1, GIPC2, GABRB2, BCL9, BRSK1, TECTA, ACR, AGTR2, RTL1, TCAF1, GPR61, KIFC1, WDR6, ADGRA1, MN1, GFRA4, NCOA2, RASGRF2, SPRYD3, RELN, KCNIP4, QSER1, FLYWCH1, PLCD3, CCL27, PGBD5, SMG7, CLDN3, SELENOV, HTR1A, SNAP25, SERP2, MDGA1, ESRRG, KDM4A, PCDHA2, CACNB3, SUV39H2, INSL5, CCDC71L, NTRK1, TRPC5, GPRIN3, C11orf87, ZNF385B, BASP1, CBLN4, LMX1A, P2RX5, MND1, PDZD7, NSRP1, CNNM1, PLCZ1, TTC39A, FASTKD5, SLC7A4, CACNA2D1, MYO5B, LGI1, KCNT1, CD164L2, EFCAB6, SLC27A2, AP3B2, STAU2, CACNA1A, DCLK3, BRD3, REM2, ACTA1, DLG2, SLC2A13, SMARCD3, WIF1, ADCY8, RAB3A, NRIP3, ARHGAP36, GPSM1, SLC27A3, GDNF, EYA2, CITED2, CELSR3, SCRT2, VWA5B2, CEP104, HTR3A, FSTL4, AHDC1, CDH8, DGKK, KSR2, ERO1B, PATZ1, MARCHF11, MCHR1, DNAH1, IFT56, MGAT4C, PBRM1, CNRIP1, KMT2B, HMG20A, LMTK3, RTBDN, ADAR, ARMCX4, CYB561, TBX6, SLIT1, GPRASP1, UBQLN2, PCDHA6, PHF20L1, CD2BP2, SMARCA5, FMN1, SUZ12, PWWP3A, CHRNB4, NOA1, BSN, RAPGEFL1, LGI2, RBM4, NDST3, HCRTR2, BCL11A, SH3YL1, EPHB2, TERF2IP, ENTREP3, VSTM2L, KRT79, CPNE4, NRDE2, SUGP1, CASZ1, STRBP, PFDN6, SUDS3, TTBK2, ARG2, GNL3L, LONRF1, RNPC3, CLVS1, RAB11FIP2, ZBTB12, TMEM178A, TMEM145, LYPD6B, SFSWAP, PPARGC1B, TENM1, OGT, DHX57, MAP6, ADCYAP1, DNMT3A, KCNC2, GRM8, L3MBTL4, EPHA3, IL12A, ZNF280C, MAP3K9, KLHL1, MAL2, RAB3C, TMEM91, HOOK2, SOX11, AGBL4, WIPF3, UBQLN1, DPYSL5, PDE1A, SAMD3, SLC35E1, NXPH2, MESP1, SPDEF, JPT1, POPDC3, LRRC24, FOXJ3, CYP4B1, GRIN2A, PLA2G4E, NSG1, EZH2, ATP2B1, GBX2, OPRM1, VWC2, ST8SIA2, CBX6, STXBP1, STMN1, SSTR4, USP48, TANC2, PAXBP1, LRRC26, DMRTA2, GSC, CACNG5, SYN3, CNGA3, NDST4, SLC24A2, DOC2B, PALM3, GREB1L, CENPC, CAMSAP1, DMRT3, MICU3, CDK5R1, CELSR2, CDON, LIMK2, SEMA6C, LY6H, AGTPBP1, PHF8, RBMS3, CHCHD10, NPY, LMNA, SIN3B, PDXP, SCN2B, MICAL2, RCAN3, ADAMTS17, TRPV6, FAM185A, GRIP2, RUNDC3B, SLC9A6
Column: media-1.xlsx-14_CellType_lists-Unnamed_2
Caption: a final data matrix of 3,368 proteins measured across 70 total samples (Fig. 1; **Supplemental Tables 1**)

Genes (987): TMOD1, CNTN4, GALE, WFIKKN1, AGAP2, HYPK, ATRN, LRRTM4, ELOVL6, CA2, PCDHB4, PLPP4, ADSS1, FRMD5, LNX1, ATG101, SPSB1, SH3BP4, APLP1, FBLN7, CRYAB, ENPP2, TNPO1, CALHM5, LYPD1, TDRD7, INAVA, BBS7, SRD5A1, MAP4, IFIT2, EME1, GLRB, SERINC2, UHRF1, SLC25A13, CCNB1, OTUD7B, SPA17, GPR158, SIX4, HHATL, ADAMTS2, ELOVL4, TCEAL5, ITGAD, OMP, RIPPLY2, FBN1, VCAN, FAM178B, NRTN, PELI1, PSIP1, LRRC17, EFEMP1, LPAR3, H4C6, CRCP, SMOC1, NMRAL1, CLXN, RAP1GAP, SDC3, FANCA, HIP1, GSDME, PSTPIP2, EPCAM, PINK1, MCM5, TF, ALDH18A1, KIAA1549, LRRC8B, CDC25C, PPP1R14C, PLIN3, NGB, ARL2BP, ITPR2, QDPR, TMEM255B, MRPS18B, BPGM, C1QL2, FOXM1, TMEM151A, MYBL1, FYN, SULF1, SSH3, NAP1L5, HAPLN2, CDV3, AFAP1L2, SYDE2, ABCA8, GFRA2, TMF1, DPP10, IL17D, KNDC1, DHRS13, RAD54L, KCNMB4, RPRM, EMB, ASPDH, ITGB7, DLL1, LSAMP, CDC7, MAGEH1, MIF4GD, SZT2, B3GNT6, HIF1AN, CYP2J2, BRCA1, UNC80, NOP53, TCFL5, PPP3R2, PRICKLE1, KCNH8, MYLK3, INPPL1, CEMIP2, CLGN, ECT2, TBC1D23, PRSS41, RXRG, ANKS1B, MRGPRF, SELENOI, CLDN14, DCAF12L2, ST8SIA1, CCDC167, DMRTA1, HOXD1, ZCCHC24, LMNB1, SCD, LLPH, HIP1R, CDC42EP2, HCN2, SDR42E1, NCEH1, SRPK3, ZNF462, EPB41L3, ALDH1A2, GNAT1, ZNF648, GNG8, UBR3, CDK14, BGLAP, ARL2, DGAT1, EIF1B, PLP1, SLC22A6, FRMD4A, ISG20, CACNA2D4, SOX8, KLC3, MAG, DCT, SEPTIN5, SOX10, GPR75, DLG1, NCAM2, ARHGEF37, PRR5L, LMO1, SEPTIN4, TBC1D9B, COL12A1, COL20A1, LTK, TPPP, PDGFRA, KIFC1, RASGRF1, SNX25, BACE1, ANKRD28, ASB18, LUM, ANK1, PTPDC1, RAB39B, LRRTM3, INSC, CASKIN2, EDA2R, JAM3, GPATCH11, ENPP6, LMCD1, PRR18, CDO1, DNAJB2, SSTR1, GALNT13, BRINP3, TPX2, GNB4, RCN1, SLC45A3, TMEM132C, GRIN3A, CMIP, GSN, SLCO3A1, ABI2, CD70, TBC1D19, FAR1, FAM163A, LGI3, GNG12, GJB1, NPTX2, LINGO3, SPC24, MAP1LC3B, NFASC, MATN2, RAP2A, SECISBP2L, EFNB3, MEGF11, ITGB8, ST18, GFOD2, GRXCR2, DOCK9, INSYN2B, H2AC16, ADAM9, ELFN2, ZDHHC14, TPPP3, DNM3, RACGAP1, TMEM200B, PRR11, PRKG2, SIKE1, ASPA, CHDH, MPZ, PODN, CDCA8, ZDHHC2, CERS2, SNX30, DYNC2LI1, CCNQ, DUSP15, NCALD, PLEKHB1, MAPKAP1, NUDT18, PCDHGB6, RNF122, NUF2, ARSJ, MYO1D, SCFD2, CNTN6, ADAM12, MAFA, CALCRL, DPP6, RRM2, CTNNA3, SEMA4D, ITGA8, TMEM179, CREG2, GFOD1, SHISA8, CA14, MC5R, ITGAV, ARHGAP31, MCM10, GRIK4, STK32A, FSD1, ADAM19, ETV1, QPCT, CNKSR3, CPOX, INHBC, DNAH5, TM7SF3, CHPT1, SULF2, GABRA3, DNAH7, PID1, COL9A3, ABHD5, EMILIN3, OPALIN, NMNAT2, TMCC3, SLC24A4, C1QL1, SLC6A19, RTKN, NINJ2, FKBP1A, PARVB, FAH, EXOG, CDC37L1, AFG1L, HROB, SHROOM2, ALAS2, CLEC3B, CENPV, PBK, TNS3, NKAIN1, SNTG1, SNX11, EXO1, TMEM255A, ARFGEF3, PTK7, CHRNA4, LIX1L, B3GALT5, ABCA6, PKD2L1, RHBDL2, CHST3, FHL2, HEATR3, AGPAT4, ZDHHC15, DOCK6, TMEM40, IRX1, TMEM266, USP16, GPR17, PPFIBP1, GAB1, IBSP, PLAAT1, ZNF365, SMYD2, MCF2, VAT1L, MINK1, SNX32, AEBP1, XRCC3, H2AC18, E2F8, STK39, MSC, LCORL, CHN2, CAPN5, GPRC5B, COL1A2, OSBPL6, PHLDB1, SLC4A8, RGS6, ITGB4, KCTD15, FBXO7, CDCA3, CILK1, DYNLL2, SEPTIN8, SERPINB1, GRIA3, IL1RAP, APOD, IQCJ, PHF6, PLK1, PLEKHM1, GALNT16, DOCK3, DDX59, AMPD3, ARHGEF10, PLEKHA1, CACNG4, HS3ST1, STXBP6, LRRC42, FANCD2, SH3GL3, ALX4, TMEM108, GALNT6, KCTD4, ITIH2, RAP1GAP2, NXPH1, SLC6A13, DBNDD2, MOBP, ACAP3, CDH6, PTGER2, ADGRL3, NEFL, KCNIP3, ADO, CPQ, GRB14, H2BC17, LAD1, GPT2, KIF19, RNF7, FBXO36, LRRC4C, HPCAL4, SHC4, DENND11, LYPD6, LOX, MYRF, DUSP9, ATP7B, CCNA2, CKAP2L, COL13A1, MB21D2, SLC44A1, PDE4B, PHOSPHO1, NUDT17, ITIH5, TSHZ3, PCDHB2, JMY, C1QL3, PLAAT3, ALDH1L2, NEU4, ADI1, NUP210, FNTB, COL3A1, PIGZ, PLXNB3, LDB3, MTAP, B3GAT2, WNT6, PROKR1, C10orf90, PCDH15, EFR3B, NELL2, SOX3, PDZRN4, ZCCHC17, CAPN6, KIF2C, PRC1, ADAMTSL3, IGSF8, OLIG1, P3H4, ADAMTS4, FAM3C, APH1B, EFS, ZNF791, SLC27A6, RAD51, RYR3, BCAR1, XPO6, NLGN3, IMP4, TRAF4, S100A16, GSTP1, CENPB, NMRK1, KCNK10, FAM89A, PLEKHH1, DHCR24, MAL, SCN1A, ASIC4, KCNK1, OBI1, CD9, CDK18, UGDH, ATP2B3, ANLN, PPFIA3, UST, TRIM27, TMCC1, NDRG1, GSX2, KLHDC4, LARP6, ZFP41, FRMD7, LIMS2, SYNJ2, PCDHB11, ASB13, GNPTAB, PNLIP, S100A3, SMARCB1, SOX6, R3HDM1, KIAA0930, ACY3, CIMAP1D, MAGI2, NEUROG2, PYCR1, NKX2-2, ASIC2, ADAM22, VPS13B, LRRN3, GAMT, MAPK8IP1, CNTN2, ONECUT2, EPB41L2, ZNF276, SP7, KAZN, TMEM132B, CHAF1A, H2BC10, TMEM163, GPR62, CPZ, DLGAP5, TUB, FEM1B, ETNPPL, AGAP1, SEMA3E, CKAP2, NECAB2, KIF13B, H2AC20, B3GNT7, IL17RB, PPP2R3A, MBP, MYT1, NRDC, CSRP1, SAPCD1, BCAS1, LRRTM1, RNF43, SYCP3, SAMD4B, KIF18B, NAV2, MTMR7, PCNX3, PPP1R16B, SRPX2, EFHD1, SPON1, PHLDA3, ASNS, XKR5, FBXO17, GPAT3, SGK2, SERPIND1, DERL3, MIGA1, S1PR5, S100A14, LYPD3, CSMD3, PAPSS1, DOCK5, TFEB, ZZEF1, TMEM9, CHADL, COL26A1, GNE, DDX43, MOG, VIPR2, ANO3, ADRA1D, NEO1, STAM, MMP23B, ROCK1, CSPG4, TAF9B, LPO, RAB27B, NTN1, PIK3R3, RABGAP1L, GP1BB, CENPN, ADAP1, TBC1D14, DDX25, EXTL1, GBP6, IGSF9B, RHPN2, TMEM132D, COL1A1, TCEAL6, DICER1, MARVELD3, SERPINE2, PRIM2, SHISA7, LRRN1, TSPO2, RAB4A, RASL12, C1QTNF2, ZNF281, EPN2, KRT1, SYNPO, PDCD4, SCEL, SLPI, ABTB2, SORCS3, TMEM100, GALNT3, COBL, DLL3, GJC3, UGT8, CLDN11, SNX22, NRG2, SLC1A1, ARSG, TPD52L2, ARHGEF10L, LBH, SLITRK1, IFFO1, DNAI2, TNR, MACROD2, ATP5MJ, PIGQ, PSRC1, GNA12, PCOLCE, LDLR, FAM114A1, SEMA4F, CMTM4, NUDT8, VMP1, DOHH, PALM2AKAP2, SLC22A23, CHST6, SYTL5, KNTC1, PCBP4, ZDHHC23, MBNL2, MKX, RLBP1, CORIN, DAPK2, SLC41A2, MYBPC1, EMID1, OPCML, OLFM2, SLC4A1, SHROOM3, ADORA1, KRT17, DSCC1, SH3RF1, RUNX2, PPP4R4, PTPRO, ERMN, TMPRSS5, YTHDC2, DTD1, ATP6V0A2, TYW5, TMEM121, SNX15, MMP17, FNTA, ZNF579, TP53INP2, RRAS2, NKX6-2, PTOV1, ANO2, IGF2, MCM6, COL2A1, KBTBD7, PTER, GSX1, SSTR3, RNF220, FRYL, TMEM132E, DNAH10, TLCD3A, FMNL2, DDC, G0S2, GPRASP3, CP, RICTOR, GRIK3, LRFN2, FAM149A, PCYT2, CCND1, SLC13A4, PDLIM2, DPYD, RNF128, KIF13A, ETNK2, CCL11, SEMA5A, LGR5, VLDLR, ME3, TMEM26, CASR, USP54, EML1, SLITRK4, ACSL3, RND2, APBB1, MICALL1, ADAM11, PRR16, ADAMTSL4, TBC1D5, POLG, H4C9, WNT10A, HTR5A, MDK, BMP4, RALGPS1, EPB41, RHOU, MMP16, RAPGEF4, COLEC11, SLC16A8, BRINP1, SLAIN1, INF2, NHSL2, WASF1, POPDC1, ENDOD1, SPSB4, PRIM1, PRKCQ, GMDS, MAP1A, CHTF18, EXTL2, USP24, GNPTG, PPP1R14A, RFTN1, CMTM5, CNP, OLIG2, TBC1D22B, UTP14C, SERPINA3, ACE, DESI1, PLEKHN1, USP32, SI, SIRT2, GALNT10, MFAP4, ASIC1, KL, TNFRSF13C, FA2H, SAXO6, HR, CYS1, MATN1, SMTNL2, CARNS1, PCDH20, RAPGEF1, VAMP1, ADCY3, UBE2J2, RSAD2, KATNAL1, SYCE2, PANK3, FEZ1, MYCL, GPR37, PRSS50, S100A13, CCN6, TSPAN2, WDHD1, CA10, TBC1D8, CCDC13, PCDH7, PRKG1, UBL3, PCMTD2, NOB1, CHRNE, RTL4, TCF7L2, S100A4, FAM180A, KCNJ16, AARD, C1orf116, MATN4, SLC48A1, FCHSD2, COL11A2, JOSD2, H2BC6, GRHPR, NOL3, PCBD1, TSGA13, KCND2, RECQL, CNTN1, NKX2-8, TMEM196, KLK6, ACOT7, MICAL3, RRM1, EPB41L1, STEAP1, RIMBP3, GGCT, KANK1, CADM4, DENND2A, PACS2, UBAP1, DNAJA4, SLC35F1, NPSR1, LIG1, SGCZ, RFC3, URM1, ABCA2, STMN4, AQP3, CTNNAL1, INPP5B, SCRG1, TBX18, CDR2L, GAS2, PHF12, SH3D19, RAB37, UCN, SGCD, CHD1, TRAK2, DLK2, GFRA1, CHST8, CDH11, PABIR1, CYFIP2, URI1, LHFPL3, PCSK1N, MC4R, SLITRK3, FAM169A, GNG13, SOWAHA, SAPCD2, SLC5A11, ATP10B, PPFIBP2, BFSP2, KLHL13, MMP15, PKIA, ZFHX4, KCTD13, STK33, CENPM, SEMA6A, SLC12A2, XYLT1, WNT4, VSTM2B, STRN, TUBB4A, FIGNL1, ASCL1, PUS7, CETN2, KHDRBS2, PPP1R17, GLTP, S100A1, DPH5, FGF22, PRELP, GUCY2F, SLC22A3, PRKCB, CSPG5, KIF5A, AGO3, EHD3, MINDY1, GTF2H4, CHST11, TAFA4, PUS7L, GSS, PLCB1, PVALB, CHRM1, TACC2, RAB33A, CAMSAP2, CENPK, AMD1, DCN
Column: media-1.xlsx-14_CellType_lists-Unnamed_3
Caption: a final data matrix of 3,368 proteins measured across 70 total samples (Fig. 1; **Supplemental Tables 1**)

Genes (1029): BEND5, VWA3A, CXCL2, LMBR1, SLC30A1, SLC67A1, ADH1C, RPS6KA3, SYT15, PLEKHG5, NOSTRIN, DERA, ACOT9, SLC52A2, BEST1, TNFAIP1, SMTN, CD27, MTMR6, IPMK, RPL37, CLEC9A, GARIN1A, F2RL1, YES1, TPK1, USP18, SLC43A3, IFITM2, CCDC125, ITGB1, FRK, CHEK2, FAR2, USP43, PIEZO2, PCDH12, TCEA1, IL15, GIMAP4, ECM2, PDLIM1, RAI14, AOC3, PTPRB, DGKA, AFAP1L1, PRELID2, CDC42EP5, IL13RA1, RNF183, FERMT2, CYP39A1, RAB11FIP1, SPTBN1, F2RL3, THBD, IL20RB, FAP, TAX1BP3, SLC35F2, SLC38A11, GRP, TFPI2, ADGRG6, SLC5A5, RPS18, MYL12A, BSG, CLIC6, SDCBP2, COBLL1, SLC7A1, MPP7, KDR, CXCR4, ANGPT2, AHR, IQGAP1, SERPINB9, FOXQ1, MYO1B, RAB13, HSPA12B, BAMBI, RGL1, TMEM88, DYSF, SNAI2, SLC7A5, RPF1, PALM2AKAP2, G6PC1, DES, ZIC3, PLA2G2F, CCDC141, BMPR2, SESTD1, GCNT2, SPON2, GIMAP8, RPL31, RBPMS, SLC16A1, TBX2, ABCG2, MYL11, PDGFD, UBXN10, COL4A3, ANXA2, SLCO1A2, LDLRAD3, TMEM98, PREP, ERG, ZDHHC20, PIP5K1B, ARL4A, TMEM154, ATOX1, ASB4, CEBPD, ACTR3, STAP2, LY75, KCNJ2, TPD52L1, HYAL2, HSPG2, LURAP1L, SLC66A2, TSHZ2, SEPTIN1, CRISPLD1, PROP1, NPM1, SLCO2A1, PHLDB2, RET, GRK5, CCM2L, MGST2, NOXO1, NXPE2, RTP4, DUSP6, EVA1B, C1QTNF9B, CMTM8, NUDT14, NET1, RAD51B, ERICH1, PLVAP, EIF3M, PGM1, GTF2E2, IRF7, SLC22A8, NOTCH4, TFRC, BMX, ABCC4, CASP7, TCF15, ITM2A, PLTP, ESYT2, ELF1, ANKRD37, HBP1, TGFB1I1, FAM124B, MIPOL1, CDHR4, ECE1, KLHL4, ISYNA1, B3GNT2, IL6, ISM1, BNIP2, LAMA4, RBP7, NUP37, PHACTR2, RPS27L, ADGRF5, E2F7, EEF2KMT, ENOX2, SRPRA, CAVIN2, IFITM3, ADAMTSL2, XAF1, RALY, ZFP69, IRF9, TMEM45A, DNAH6, ADAMTS8, TINAGL1, TMIGD1, PLP2, SH3TC2, STOM, RASGRP3, TMEM123, MAN2A1, RNASEH2C, SLFN12L, ENG, ADAM10, DENND5B, LYPLA1, JAG2, ANXA7, KITLG, LMNTD1, MTFR1, ATP13A5, ADIPOR1, MYO1E, FOXL2, CSF3, TM4SF1, ANXA5, FBLN5, CEACAM1, PNPLA6, RMND5B, SLK, BGN, PPIC, DHX40, CLCA2, AHNAK, SEMA7A, MOGAT2, PROM1, SLC16A4, GINM1, TRIM25, ABCA4, KCNG2, CRK, CAVIN1, GABPB1, USP6NL, TNFRSF11B, TIE1, UACA, IL17RE, RPH3AL, PDCD10, ADORA2A, APBB2, PPM1J, ETS2, PARP9, FILIP1L, GATA3, NAALAD2, IFIH1, USHBP1, C12orf57, MALT1, DRAM2, TAF7, KCNK5, CA4, CHIC2, MEF2A, MARVELD1, PGLYRP1, DNMT3B, VAMP5, SERPINB6, SCARB1, CD109, SEC61G, PTGES, COL4A2, PLXND1, TRIM5, C1orf54, ANTXR2, HHEX, ANPEP, DOK4, HELZ2, SERPINA1, KCNA5, MFSD6L, CLEC1A, SMOC2, WWC2, PTPRK, WDR86, ZAP70, KLF11, CAPG, FZD6, MYL9, RHOJ, PHF7, SLC40A1, PLEKHH2, NRBP1, ST3GAL1, RNF19A, RAMP2, NODAL, SAV1, OSBPL9, SPOCK2, POMP, ACE2, CDKN3, DUSP23, PHACTR4, AVPI1, RDM1, GJA5, TBX3, CTNNB1, PLPP6, XIAP, SLC23A3, GYPC, BNIP3L, VWF, MSRB3, IGFBP1, HAUS1, ETS1, RHOBTB1, CLDN6, BCL6B, GIMAP1-GIMAP5, FN1, RHOD, LALBA, ANGPTL4, CISH, JAK2, APOA1, TCP11L2, NHERF2, F2R, PSMA8, TUT7, MUSTN1, POU2AF1, PRND, RIPPLY3, FYRD1, TRPM6, GGACT, TSPAN5, LIPC, LIMS1, MSX1, BSPRY, MBD2, ODC1, SEPTIN10, KIF26A, SPMIP8, FGD5, RAPGEF5, VSIG2, CDKN2A, FAM43A, NOCT, CRYBG3, ITGA2B, PTGIS, MSMP, HDAC7, NXN, COX7B, PARD6G, SOD3, JAG1, RAB12, NOTUM, ZFAND2A, CHMP2B, CLINT1, COX4I2, LOXL2, STOX1, PAPLN, MAMSTR, SLC16A11, ARID5A, IER5L, PIR, CRTAP, DRC9, GNG11, CD320, VEGFC, RAP1B, BCHE, DENND3, SLC35B3, SOX13, TJP1, KCNRG, ENDOU, ABLIM1, SHROOM4, ARHGAP29, RGS3, SPATA4, SCARF1, SLC16A9, UQCC3, N4BP3, HPRT1, DNAJC2, TBX4, NOX4, H2AC4, LRRC55, SYNJ2BP, ANXA6, ANXA11, TNS1, TEAD4, NID2, MYZAP, CAV1, UBXN2A, WWTR1, BOK, EFCC1, STRA6, RFLNB, FLNA, SIGIRR, TMEM204, ANO6, NME2, ARHGAP28, GJA4, PSORS1C2, SLC19A3, AURKB, TMOD3, FUT4, APLNR, EIF3E, FRMD4B, NMI, GALNT18, ATP7A, ACTA2, GMNN, ABCC6, FOXF1, ANXA1, NSMCE1, PDE7B, TRIM56, SOX18, PECAM1, KCTD10, COXFA4L3, MRTFB, OR2AT4, SELP, CTNNA1, SEM1, PCDH1, LRRC32, FAM111A, ACSS3, LYSMD3, MUC13, VIM, POP5, SOX17, SLC35D2, IL3RA, GIMAP6, ATP10A, ST3GAL6, MPP1, SEMA4C, RPS7, LZTS1, CD2AP, DENND2C, CYSLTR2, MYL6, OGN, FOXF2, ECM1, SLC31A1, FCHO2, TIPE1, CD151, KTI12, LAMC1, VWA1, CD40, A4GALT, NPR1, OSTC, MANSC1, HSPB8, SGMS1, CDKN2B, CD93, CALU, SUGT1, CUTC, CYTL1, RPL38, DUSP22, EHD2, PLK2, OSMR, EXOC6, GSTM1, FGFBP1, TANGO6, SLAIN2, MEOX1, PAK1IP1, CCNG2, RPL17, STC1, ACKR4, ADGRL4, CALR3, RASIP1, ARHGEF15, HEPH, PIK3R6, ROCK2, TNS2, LAMB1, PPP1R2, CNOT6L, FGFR4, VANGL1, TYMS, RPL4, CARD10, LAMA1, LRRC8C, IFI44, SEMA3G, CIMAP1B, GPR4, HSD3B7, UBE2L6, HIC1, AQP11, SH3BGRL, LAMA5, CASP8, NAMPT, IFNAR1, TLNRD1, GASK1B, SLC6A6, LRRC18, RASSF9, PAWR, IRX3, PREX2, IL27RA, TGFBR3, CKS2, IL1R1, CTSW, KCNJ8, MMRN1, ADAMTS9, FAM110D, CDC42EP3, MICB, KCNMB1, LSR, H3C13, FREM1, DEF6, RPL35, NT5DC1, MYCT1, TNFRSF18, BTF3, DAB2, SSU72, AGFG1, KCNJ15, LEF1, RPL27, COL4A1, SLC16A2, ARPC3, ITGA1, LOXL4, RPS16, AKAP12, KCNJ14, NOD1, RPSA, CAVIN3, PRCP, SLC38A2, SNRPB2, HIGD1B, COL18A1, PGM5, GPRC5A, TMEM71, HSF4, USP53, SLC16A13, MALL, CCDC126, EPS8L2, C8G, DEGS2, ACACB, MOSPD1, POMC, RASD1, LPAR6, RPL39, SELE, FLT1, GBP2, NOS3, MLKL, TIAM1, HLA-A, NR1H3, SMAD6, CLEC14A, ZNF277, CDH5, AFDN, RBMS2, HMGCS2, TTC7B, DAPL1, AJUBA, DTX3L, RHOC, CD55, AMMECR1, PDE2A, FLNB, MMRN2, EGFLAM, CRYBB3, ITPR1, P2RY14, TCEA3, CYYR1, MMP25, MECOM, EIF3H, THSD1, C16orf89, KCNE3, IGFBP7, SHROOM1, RAPGEF6, SELENOP, GRB7, ELK4, MYLK, GRB10, GDPD3, DDX10, EBF1, PEAR1, PTGS2, PSMC3IP, CD300LG, RGS12, EEF1A1, FAM162B, FZD4, SYAP1, PDIA5, OAS1, PAQR5, NSA2, NRP1, SLC31A2, TCAF2, SLCO1C1, ART3, HTR2A, ACVRL1, RRAS, FXYD5, MGP, ALKBH2, NOS2, RPAP3, ABCC9, ARMC10, PRICKLE3, GIMAP1, GSTT2, SLFN5, TES, TFPI, TXN, PCDH19, RAB42, STEAP4, CD69, RIPK1, DNASE1L1, CD248, SPATA6, EFNA1, GJC1, MAGIX, FKBP10, PRKCH, EGFL7, LNX2, FLT4, CHST9, CASQ2, GARIN4, SLC9A2, CNOT12, HTRA3, BAG2, SGMS2, TBXA2R, WEE1, DMGDH, ARHGAP18, PRAMEF8, FBXL8, TNFRSF25, SH3BP5, TIMP1, NRIP1, SLC25A24, MARVELD2, EMCN, CTHRC1, LY6G5C, CSRP2, SAMD9L, SERPINH1, CGNL1, CNN2, STK3, GOLIM4, ABCB1, GBP5, SCGB3A1, ALOX12, FKBP7, NID1, ESAM, BTBD7, PLA1A, ENPP3, TCEAL9, TSPAN18, FKBPL, KLRG1, RASSF3, TEK, AMDHD1, TRIB3, GIPC3, VTN, GPER1, NAA38, RGS5, TMTC2, TRIM69, CKS1B, NLRC3, HEG1, SECTM1, ECSCR, CLIC5, HSPB1, PTGFRN, DCBLD1, TACR3, PTBP3, TAMALIN, HMCN1, PTPRG, TRIOBP, ESM1, LIPT2, WNT5B, SLC38A5, CDK1, GATA2, EPOR, CD34, POLR2K, IGF1R, TMOD4, HSPB2, APOLD1, UTP14A, SLC2A1, MFSD2A, YBX3, SOX7, ASPN, ELK3, PALMD, RD3, TTR, MAPK12, RIPOR1, PPEF1, ADGRG3, POLK, BICDL2, TRIP10, SEC61B, BCAM, BCL10, LRP8, LUZP1, LEPR, CCR10, NCAPH, NCK1, LTBP4, LMO2, UBE2D3, SLC39A10, IL17RC, MMP28, CAST, SNTB2, IL2RG, RPL23, EXOC3L1, ADGRL2, SLC25A20, RXFP4, ENPEP, RPS24, USP3, ITGA4, ATP11C, CTTNBP2NL, INSR, WFDC1, FBXL12, DNAJC10, DGKH, ST8SIA6, STARD13, TBC1D2, ANXA3, TIMM10B, GLYATL3, OCLN, PPP1R13B, SLCO1B3, OFD1, KCNQ1, ST8SIA4, RFLNA, BPIFB1, LAMB2, APOOL, CYP8B1, CLDN5, CREM, CHRNB1, GBP6, SLC39A8, PROCR, MTUS1, FLVCR2, A3GALT2, CAPN12, TEAD2, CLEC1B, ACTN4, ADGRE5, TRIM6-TRIM34, HOPX, LDHA, ADM, SRMS, TSC22D1, GNG5, NIBAN1, ITSN2, COXFA4L2, NUBPL, NPR3, UTRN, GPCPD1, CPA1, MAP4K2, KIAA1217, KCP, PTPRM, CAV2, HMG20B, TBX1, SYTL4, TRIM16, UBALD2, SLC5A6, ACTN1, PTPN12, ASCC3, MYH10, MPRIP, SHE, IGSF5, ROBO4, ADCY4, TNFSF10, LBP, COL28A1, COL14A1, APLN, SLC3A2, TCF23, ICAM2, SLC6A20, GPR143, DDI2, GLIPR2, GCHFR, SERTAD1, FEM1C, SGPP2, FILIP1, KANK3, RNF144B, EXOC5, ARHGEF5, LTA4H, INSL3, CA5A, OR2V1, MYOF, ACER2, DPP4, PIP5K1A, RAD51AP1, TECRL, APCDD1, CFI, SDCBP, RBP1, TTC32, DBH, ESYT1, PRKD2, RAB29, ANO1, EMP1, MAOA, CCL20, F5, CCL19, DLC1, RIGI, GADD45A, SNRK, ITGB3BP, GBE1, PDE5A, NOMO1, IGBP1, TNFRSF8, UNC45B, EGFL8, REC8, SNX7, FOXC1, FLRT2, RASSF1, CCDC85A, CALML4, IMPDH1, ZNF366, EPHB4, VIL1, GALNT15, TBC1D1, CASP6, REM1, MEGF6, DLL4, FLI1, TAGLN2, PNRC2, EPAS1, ADGRA2, CR1L, TSPAN13, TNFRSF10A, ITPRIP, PLS3, PRRG2, KANK4, EDN3, MYL4, APOL2, PKN3
Column: media-1.xlsx-14_CellType_lists-Unnamed_4
Caption: a final data matrix of 3,368 proteins measured across 70 total samples (Fig. 1; **Supplemental Tables 1**)

Genes (16): RPL13, NUMBL, MAP2, OLFM1, HSP90B1, GPX4, FBXL16, NIPSNAP1, TIMM44, KALRN, AKAP5, CAPZB, AP3D1, RPL18A, AGPAT1, CTNND2
Column: media-1.xlsx-20_MousePWAS_positive-Unnamed_5
Caption: a final data matrix of 3,368 proteins measured across 70 total samples (Fig. 1; **Supplemental Tables 1**)

Genes (16): EIF1, TMEM65, SNAP25, GNAI1, ECHS1, ALDH1A1, MTX2, NT5DC3, DLD, FXYD7, ATXN10, C12orf57, KHDRBS1, ATP1B2, SLC4A10, COX4I1
Column: media-1.xlsx-20_MousePWAS_positive-Unnamed_6
Caption: a final data matrix of 3,368 proteins measured across 70 total samples (Fig. 1; **Supplemental Tables 1**)

Genes (16): ACAD9, DBT, PI4KA, CORO2B, RHOB, SIPA1L1, GNAI2, TCP11L1, IPO5, LONP1, EPS15L1, GAD1, NHERF1, BSN, ROMO1, FTH1
Column: media-1.xlsx-20_MousePWAS_positive-Unnamed_7
Caption: a final data matrix of 3,368 proteins measured across 70 total samples (Fig. 1; **Supplemental Tables 1**)

Genes (16): IMMT, FERMT2, RAB3B, CORO1A, SEC31A, PPP1R9B, IARS2, HPCA, MAP1B, CDK5, TTC7B, GAD2, GYS1, SERPINE2, RPL26, EPM2AIP1
Column: media-1.xlsx-20_MousePWAS_positive-Unnamed_8
Caption: a final data matrix of 3,368 proteins measured across 70 total samples (Fig. 1; **Supplemental Tables 1**)

Genes (15): TIMM10, ABHD12, UBAP2L, STK39, ATAD1, SCN2B, PPP1CA, VGF, RTN4, AP1S1, L2HGDH, SYNGAP1, LRPPRC, ENSA, PDHA1
Column: media-1.xlsx-20_MousePWAS_positive-Unnamed_9
Caption: a final data matrix of 3,368 proteins measured across 70 total samples (Fig. 1; **Supplemental Tables 1**)

Paper: PMC10312637 (part 2 of 3)
